Gene lists read by software from the paper's tables and supplementary files (Rummagene). Names were converted to human gene symbols, whatever the organism studied; row order is not kept.

Genes (9): DNAH11, NOB1, SP4, GJA1, WWP2, NFAT5, CLEC18C, CLEC18A, CDCA7L
Column: 41467_2018_5811_MOESM6_ESM.xlsx-Foglio1-gene
Caption: project19 (Methods), which identified two instances of colocalization (Supplementary Fig. 11 and Supplementary Data **4**)  Supplementary Data 4

Genes (8): BRCA1, BRCA2, MGMT, DPYD, UGT1A1, TYMS, WFS1, SLCO1B1
Column: 41467_2018_5811_MOESM5_ESM.xlsx-gold_standards-ASSOCIATED_GENE
Caption: have larger effect sizes than germline QTLs (average 0.125 ± 0.008 versus 0.049 ± 0.00**3**)  Supplementary Data 3

Paper: PMC6107640
